Paper: PMC2640396
Source: Rummagene, which extracts columns of genes from supplementary tables. Genes are given as human symbols even where the study used another organism, and not in the table's order.

Column: 1471-2164-9-624.nxml--Target_Genes
Caption: above exercise. Eleven targets for 11 miRNAs had expression patterns in opposite direction (Table **4**)  Selected inverse miRNA-target relation identifiedCOL3A1YWHABIGF1RMMP14DUSP6GRIK2TGFB3RHOAFN1RAP1BJUN
Genes (11): COL3A1 DUSP6 FN1 GRIK2 IGF1R JUN MMP14 RAP1B RHOA TGFB3 YWHAB
